Paper: PMC12844281
Source: Rummagene, which extracts columns of genes from supplementary tables. Genes are given as human symbols even where the study used another organism, and not in the table's order.

Column: molecules-31-00205.nxml-Table_2-Key_Target
Genes (7): TNF PTGS2 EGFR MMP9 ESR1 MAPK3 TP53
